Paper: PMC6151116
Gene lists read by software from the paper's tables and supplementary files (Rummagene). Names were converted to human gene symbols, whatever the organism studied; row order is not kept.

Column: peerj-06-5572-s002.xlsx-Trial_1_-_100-TURTLE_ID; peerj-06-5572-s002.xlsx-Trial_2_-_50-TURTLE_ID; peerj-06-5572-s002.xlsx-Trial_3_-_25-TURTLE_ID; peerj-06-5572-s002.xlsx-Trial_4_-_75-TURTLE_ID
Caption: Raw data informationThe raw data for the experiment commented on in detail. Trial one (100%), trial two (50%), trial three (25%), and trial four (75%)  Click here for additional data file
Genes (21): ACKR2 ARHGEF15 ATP5PF BAG6 C2 C3 C4A C5 C6 C6orf47 CLIC1 DIO3 F2 F3 F5 GPANK1 HMX1 MAB21L3 PLEKHM1 PRB3 RLN2
